Paper: PMC12721906
Source: Rummagene, which extracts columns of genes from supplementary tables. Genes are given as human symbols even where the study used another organism, and not in the table's order.

Column: jci-136-192599-s143.xlsx-Table_7-Table_7_GOBP_SELECTIVE_AUTOPHAGY_GO0061912
Genes (94): ACBD5, ADRB2, AMBRA1, ARFIP2, ATG13, ATG14, ATG16L1, ATG2A, ATG2B, ATG4B, ATG4D, ATG5, ATM, AUP1, BAG3, BECN1, CALCOCO2, CALR, CDC37, CERS1, CRY1, DDRGK1, GAA, GABARAPL1, HDAC6, HSPB8, HTRA2, HTT, HUWE1, KLHL3, LGALS8, LRBA, LRSAM1, MAP1LC3B, MAP1LC3C, MAPK3, MFN2, NOD1, NOD2, OGT, OPTN, PEX2, PEX5, PHB2, PINK1, PJVK, PRKN, RAB7A, RB1CC1, RETREG1, RETREG2, RETREG3, RIMOC1, RIPK2, RNF213, RNF31, RNF41, SESN2, SLC25A4, SLC25A5, SNX18, SNX30, SNX7, SPATA33, SPTLC1, SPTLC2, SQSTM1, STBD1, STING1, STK3, TAFAZZIN, TBK1, TEX264, TGFB1, TIGAR, TOMM7, TP53, TSC2, UBA5, UBQLN1, UFC1, UFL1, UFM1, ULK1, ULK2, ULK3, USP30, VDAC1, VHL, VPS13C, VPS13D, WDFY3, WDR81, WIPI2

Column: jci-136-192599-s144.xls-Figure_5F-GSC387; jci-136-192599-s144.xls-Figure_S7G-gene_id; jci-136-192599-s144.xls-Figure_S7H-gene_id
Genes (6): ACADS, ATP7A, FADS1, FASN, SCD, SREBF1

Column: jci-136-192599-s144.xls-Figure_5H-GSC387
Genes (7): ACADS, ATP7A, BMAL1, FADS1, FASN, SCD, SREBF1
